Gene lists read by software from the paper's tables and supplementary files (Rummagene). Names were converted to human gene symbols, whatever the organism studied; row order is not kept.

Genes (47): ALKBH4, ATP6V0B, AURKAIP1, BCL7B, C12orf57, CCND3, CD69, CFP, CLDN1, CNIH1, DHRS13, DYNLL2, ECPAS, GNG12, HLA-DQA1, JOSD2, MACROH2A2, MGAT2, MXD4, PLEKHH2, PLN, PPT1, RCVRN, ROGDI, RTN1, RTN3, SCD, SLC2A6, SLC35F6, SLC48A1, SLC6A1, SPRING1, SRPRB, SSR3, ST3GAL3, STOM, STX16, SUV39H2, TAS2R41, TM4SF19, TMEM106A, TMEM98, TMX2, TSPAN5, WFDC11, ZNF417, ZNRD2
Column: thnov16p4224s1.pdf-0-U2OS

Genes (41): ANKRD39, AURKAIP1, CALML5, CFP, CLIC3, CTC1, DIPK1A, ECRG4, ESS2, FXYD6, H2BC21, H4C5, HMGN3, HS3ST1, LDLRAP1, LGALS1, MDFI, NECAP1, NPM1, OSCP1, PCBP3, PDZD11, PEX5, PHYKPL, PPDPF, RAB11B, RCC1, RCVRN, SH2B3, SLC25A41, SLC48A1, SNX21, SPHK2, ST3GAL3, SUV39H2, SYK, TCIM, TMEM176A, TMEM270, UPP1, UQCRQ
Column: thnov16p4224s1.pdf-0-Unnamed_2

Genes (50): AGA, ASB8, CD48, CISD3, COLGALT2, COMMD10, COX5A, DNAAF5, DNAI2, F10, F12, FAM3D, GFRA1, GPATCH11, H4C15, HBEGF, HS3ST1, IZUMO4, JOSD1, KLRG1, LDLRAP1, LURAP1, MLLT6, MMGT1, MTHFS, MTPN, NKAIN4, NTF4, OSCP1, PAXX, PEX5, PLEKHF1, PORCN, PRAF2, PREB, RAB27B, RBM14, RNF125, RSPO2, SDF2, SGF29, SLC16A7, SLC39A11, SLC39A14, SLC9A1, SPDEF, TMEM198, TMEM270, TSPAN13, TUBGCP2
Column: thnov16p4224s1.pdf-1-C17orf68

Genes (45): ABLIM1, AGA, ASB8, ATP6V0B, CLDN1, COXFA4L2, CRYBA2, DESI1, DIO3, DTD2, EEF1AKMT3, FTL, H2BC26, H3C7, HMGN2, INIP, KHK, LRFN4, MMGT1, MOB1B, MYL10, NDUFS4, NIBAN1, NPDC1, NRG4, PGLS, PHPT1, PLEKHF1, PLEKHH2, RAB38, RAN, RND2, RPS29, SAA1, SFT2D2, SLC2A6, SLC7A11, SNRPN, SSR3, TCP10L, TM4SF19, TMEM98, VBP1, VSIG4, ZNRD2
Column: thnov16p4224s1.pdf-1-DHRS13

Genes (49): ABHD16A, ADAM30, AKAP17A, ANKRD12, C1QC, CD40LG, CDPF1, CLDN4, CYTL1, DDOST, DESI2, ELP6, ESPNL, EXOSC5, FABP6, FZD7, GET1, GIMAP7, GJB5, H2BC21, HLA-DMB, HLA-DRB5, HMGN2, IKZF2, IRF2BP1, LY6E, MIGA2, MLLT10, MMP2, MRPL42, NME3, PAFAH1B3, PCGF1, PCNX2, PDCL, PIGS, PRDX2, PTPMT1, RNF114, S100A14, SLC35C1, SVOPL, THAP6, TNFRSF10D, TNFRSF1A, UPP1, VAT1L, ZNF678, ZPLD1
Column: thnov16p4224s1.pdf-2-PLCB2

Genes (46): AADACL2, ASS1, BBLN, C1orf35, CD48, CD69, CHIC2, COLGALT2, FANCM, FN1, FXYD2, FZD7, GIMAP7, H3-4, H3C4, HLA-DMB, HLA-DRB1, ITGB2, KIAA2013, LRRC25, LY6E, LYSMD1, MACROH2A2, MGAT2, MR1, MRPL34, NCF1, NCOA4, PI15, PSEN2, REEP6, SCRG1, SDF2, SLC12A7, SMARCA4, SNRPC, SPANXN4, SRPRB, SRRT, TAS2R41, TNNT1, TUBA4A, WBP2NL, ZCCHC3, ZNF205, ZNF273
Column: thnov16p4224s1.pdf-2-H2BFS

Genes (50): ABCC11, BORCS5, C22orf23, CARD19, CCDC134, CXCL6, CYGB, DCPS, FBXO4, FITM2, FUT1, GINS4, GPR108, H2AC18, HLA-DQB1, HSD17B8, ITGB2, MEA1, MR1, NAA60, NAT8, NCR1, NME5, NUDT14, PAPOLA, PMEL, RAB39B, RBBP9, REEP6, REG1A, RNPS1, RPS5, S100A13, S100A3, SAA1, SC5D, SFT2D2, SH3BGR, SIRPD, SLC39A7, SPHK2, SPTSSA, TCP10L, TMEM86B, TNNT1, TSPAN8, UBE2E3, ZDHHC3, ZNF215, ZNF580
Column: thnov16p4224s1.pdf-3-EXOSC7

Genes (47): ABCA9, ABCC11, ABHD16A, ARL8A, ATG5, CBFA2T2, CD1D, CDKN3, CIAO1, COX5A, EIF5A, ERCC6L2, FAAP24, FGFBP2, FLYWCH1, GNG12, H3C11, HAX1, KHDRBS3, LGALS1, LHFPL6, LSM3, METTL2A, MIGA2, MRPS24, NF2, NTF4, OR51I1, P3H1, PEX1, PMEL, PRR15, PSMA2, PSMD4, RAB1B, RHOD, RHOT2, RPS14, SIRPD, SLC39A11, SLCO1A2, SPRY4, SPTSSA, STAG2, TINF2, TNFRSF10D, TTLL3
Column: thnov16p4224s1.pdf-3-FXC1

Genes (47): ACSS1, ARF5, C2orf66, CD1D, CIBAR2, COMTD1, CYBC1, CYP1A2, DCAKD, DHRS12, DOK5, EBP, EGFL7, EMD, EPHX1, FAM131C, FXYD2, GNA11, HMBS, IL1B, LYPD5, MANBAL, MBLAC2, NDUFS4, OTUD7B, PACRGL, PIK3R3, PLGRKT, RAB38, RAC2, RDH12, REX1BD, RHOXF2, RILPL2, RTN4R, SIRT2, SLC19A2, SSMEM1, TCIM, TESC, TMEM176A, TMEM39B, TMEM41A, TMEM61, TMEM81, TSPAN15, UBD
Column: thnov16p4224s1.pdf-4-C11orf10

Genes (46): ALG10B, ANAPC13, ATG101, B3GAT3, CCDC42, CD28, CDK2AP2, CENPH, CLBA1, CLU, CNMD, CPA2, CST7, DCN, DEGS1, FKBP8, FMO3, GNS, H2AC20, H2BC26, HSDL1, MAB21L3, MED9, NARF, NFKBIE, NTRK3, OLFM2, PDE4D, PEX11A, PLAT, PRRC2B, PSMD10, RBM12B, RCC1, RPS13, SCP2D1, SEC31A, SLC39A8, SPIC, SYT15, TAFA5, TFPI2, UBR7, ZMYND10, ZNF3, ZNF707
Column: thnov16p4224s1.pdf-4-KHDC1

Genes (49): ANKRD29, AQP3, BCL2A1, BRICD5, CA6, CCL2, CCL5, COX7B2, EI24, ERAL1, FAM3B, FANCD2OS, GAL, GNPTG, GSTM4, H4C5, HOMER3, IL24, INPP5K, KHK, LRFN4, MALL, METTL21A, MGMT, MRPL11, MRPS6, MRTO4, MTRES1, MYOG, NDFIP1, NRBP1, NUDT16, POLDIP3, PPP1R2C, PYCR3, RAB11B, ROMO1, S100A4, SAYSD1, SERPINC1, SH3BGRL, SPIN2B, SPZ1, SRSF2, ST3GAL4, TAS2R19, TRAPPC3, TTYH1, WNT7B
Column: thnov16p4224s1.pdf-5-TMEM217

Genes (47): ABHD14B, ABRAXAS1, APOBEC3F, ATN1, BECN1, C1orf74, CACUL1, CAV1, CMTM6, CYB5B, DLGAP2, FMR1NB, FUT6, GALNT14, GNRH2, GOLM1, GPR61, GRID1, H2AC25, HLF, HNRNPA0, IFNG, IGFBP5, ITM2A, KCTD6, MAD2L1, MIF, PCDHB12, PEX12, PRDX4, RAB18, RAB24, RNF144A, SFRP2, SGIP1, SLC35B1, SPATA7, STYXL1, SUSD4, TBX21, TCEAL4, TMBIM4, TMEM141, TMEM176B, TSPAN14, TSPYL4, UGT1A9
Column: thnov16p4224s1.pdf-5-AGXT2L2

Genes (49): ADPRHL1, AGPAT1, ALX1, ARFGAP1, ARHGEF39, ATP1B1, BEST3, CILK1, CLEC2D, CMTM8, DDX51, EFNA1, F8, GSDMB, HLA-DQA1, HLA-DQB2, HSPA13, ITM2C, KIR3DL2, LAT, LHFPL5, LIMD2, LYSMD1, MEOX2, MIF4GD, MRPS2, NAT14, NPM1, NSDHL, NUP85, PEX11B, PFDN5, PROCR, PRTFDC1, PSMB3, RPL37A, S100A16, SCRG1, SIGLECL1, SLC49A3, SPEM2, TMEM53, TPGS2, TRNAU1AP, UBE2C, UTS2, VSIG1, VTI1B, ZNF273
Column: thnov16p4224s1.pdf-6-BEAN

Genes (50): CCRL2, CLEC3B, COX18, CTHRC1, EEF1A1, EVI2B, GABRD, GLA, GNG10, GSTZ1, H3-3B, HSD3B2, IFI6, IFIT2, IP6K2, ITGB1BP1, KLHL36, LZTFL1, NKG7, OR13G1, OR51Q1, P3H3, PKD1L2, PMS1, PNLIPRP1, PNOC, PRPH2, PSG4, PTPRA, RBMS1, RGL2, RMND1, RPA3, RPS11, RPS17, RXRA, SAT2, SERPINA4, SH3YL1, SPRY1, ST6GALNAC3, STAG2, STARD7, TINF2, TM4SF18, TM4SF4, TMEM45B, UQCRC1, YIF1A, ZCCHC3
Column: thnov16p4224s1.pdf-6-DCUN1D5

Genes (47): CCDC32, CCR4, CCSER2, CDRT4, CHMP6, CLTB, DERL1, DPPA2, EMC8, ESD, FADS3, FAM241A, GNG8, GOSR2, GP9, GPX7, H1-0, H3C7, HLA-DRB4, HOGA1, IL2RB, LYPLA1, LYRM2, MBD4, MIA, MSANTD3, NPRL2, ORMDL3, OTUB2, PHGDH, PHPT1, POU1F1, PPY, PRCP, PRDX1, RBM8A, RND2, ROPN1, SCARB1, SNAPC2, TAS2R14, TMEM17, TPST2, TWSG1, UCHL1, UCHL3, UQCRQ
Column: thnov16p4224s1.pdf-7-DYDC2

Genes (30): ALG2, ANKS3, ASB17, ATP5F1B, ATPSCKMT, CD200, CLDN11, CNST, CRCP, DHRS9, EIF1B, FEM1A, GRIK3, HDGFL3, INO80C, KDELR1, KGD4, MLEC, NSUN7, NUP160, PFDN1, RPLP1, RPS29, RPS6KA4, SH2B3, SPATA20, ST3GAL2, STX10, STX8, TSPAN7
Column: thnov16p4224s1.pdf-7-ITPK1

Genes (12): C1orf56, CCNG2, CCNL1, CIAO1, DBN1, GRB7, HLA-DRB3, IL12A, IMPA2, LMF2, TMED7, ZMYND19
Column: thnov16p4224s1.pdf-8-REEP5

Paper: PMC12905828
